Gene lists read by software from the paper's tables and supplementary files (Rummagene). Names were converted to human gene symbols, whatever the organism studied; row order is not kept.

Genes (24): ACOX1, CD38, CDKN1A, CR1L, EGFR, ESR1, F2, FGF2, FLI1, FOS, IGF1R, IKBKG, IL2, IL4, IL5, INSR, KLF3, NFE2L2, PTEN, RICTOR, TGFB1, TSC2, XBP1, ZNF106
Column: jci-132-153724-s239.xlsx-Sheet1-Supplementary_Table5
Caption: Supplemental Table 8

Genes (20): AKT1, AR, CD40LG, CD44, CST5, EHHADH, HSD17B4, KDM5B, KMT2D, MAP4K4, MAPK1, MKNK1, NOS2, PNPLA2, PPARA, PPARGC1A, SOX11, SP1, SYVN1, TGFB1
Column: jci-132-153724-s238.xlsx-Sheet1-Supplementary_Table9
Caption: Supplemental Table 7

Paper: PMC8803348
